Paper: PMC10870461
Gene lists read by software from the paper's tables and supplementary files (Rummagene). Names were converted to human gene symbols, whatever the organism studied; row order is not kept.

Column: 12864_2024_10056_MOESM2_ESM.xls-Sheet1-140_protein-coding_genes_strongly_positive_correlated_with_CALD1
Genes (141): ACTA2, ACTG2, ADAM12, ADAMTS12, ADAMTS2, ADAMTSL1, ADGRA2, ADGRF5, AEBP1, AGTR1, ALPK2, ANGPTL2, ANTXR1, ANTXR2, ASPN, BGN, BICC1, C1QTNF6, CALD1, CALHM5, CAVIN1, CCDC80, CCN1, CCN4, CDH11, CHSY3, CLMP, CMKLR2, CNRIP1, COL10A1, COL11A1, COL16A1, COL1A1, COL1A2, COL3A1, COL5A1, COL5A2, COL6A2, COL6A3, COL8A1, CRISPLD2, CTSK, DACT1, DCN, DLC1, ECM2, EDIL3, EDNRA, EHD2, EMILIN1, ETV1, FAM180A, FAP, FBN1, FGF1, FGF7, FIBIN, FILIP1L, FN1, FNDC1, FRMD6, FZD1, GALNT5, GASK1B, GFPT2, GLT8D2, GPR21, HEG1, HEPH, HIC1, HTRA1, INHBA, IRAG1, ISM1, ITGA1, ITGA11, ITGA5, ITGBL1, JPH2, KCNE4, LAMA4, LAMB1, LDB2, LHFPL6, LMOD1, LOX, LOXL2, LPAR4, LRRC15, LUM, MEDAG, MEIS3, MMP14, MMP2, MSC, MSRB3, NEXN, NID1, NID2, NT5E, NTM, OLFML1, OLFML2B, OMD, P4HA3, PALLD, PCDHGA12, PDGFRA, PDGFRB, PDLIM3, PLXDC1, PMP22, PODN, PRKG1, PRRX1, PTGIS, RASGRF2, RECK, RTL3, SCG2, SERPINE1, SFRP4, SLC35D3, SNAI2, SPARC, SSC5D, SVEP1, TAGLN, TGFB1I1, THBS1, THBS2, TIMP2, TIMP3, TMEM200A, VCAM1, VCAN, VGLL3, ZCCHC24, ZEB1, ZFHX4, ZNF469
